Source: Rummagene, which extracts columns of genes from supplementary tables. Genes are given as human symbols even where the study used another organism, and not in the table's order.

Genes (7): CCR2 CCR8 CCR5 CCR6 CCR7 CCR1 CCR4
Column: pone.0160678.s001.xls-genetixallCCR_gtx-Population
Caption: Microsatellite data set.The allele sizes in 6 loci studied in 13 E. singularis populations.(XLS)  Click here for additional data file

Paper: PMC4973999
